Gene lists read by software from the paper's tables and supplementary files (Rummagene). Names were converted to human gene symbols, whatever the organism studied; row order is not kept.

Genes (6): TBCD PPID AHSA1 PARK7 HSPD1 HSPE1
Column: 943.nxml--Human_Homolog_or_Domain
Caption: 5 × 10−10 among 144 genes upregulated twofold or more, and are listed in **Table 7**  Additional protein-folding genes regulated ≥1.5-foldClp/Hsp100AHSA1Contains a DNAJ domainPPIDTBCDDJ-1DNAJA2 (DNAJ [Hsp40])HSPD1HSPE1p23

Paper: PMC3411250
